Paper: PMC4468096
Gene lists read by software from the paper's tables and supplementary files (Rummagene). Names were converted to human gene symbols, whatever the organism studied; row order is not kept.

Column: pone.0129249.pdf-1-NT5C3L
Genes (23): ABCC11 ACSM3 ACTG2 AQP8 CA4 CCNA2 CD82 DAP DNAJC12 DNASE1L2 FOS GLYATL2 GSDMA HSPA2 KRT1 KRT7 LIPK PDCD6IP PGLYRP1 RPL39 RPS27A S100A8 SLC25A35
